Paper: PMC10673040
Source: Rummagene, which extracts columns of genes from supplementary tables. Genes are given as human symbols even where the study used another organism, and not in the table's order.

Column: metabolites-13-01151.nxml--Protein
Caption: nine proteins were docked with eleven active components the related results are shown in **Table 1**  Molecular docking resultsAKT1ARCASP3HSP90AA1JUNMAPK14MMP2PTGS2TNF
Genes (9): AKT1, AR, CASP3, HSP90AA1, JUN, MAPK14, MMP2, PTGS2, TNF
